Source: Rummagene, which extracts columns of genes from supplementary tables. Genes are given as human symbols even where the study used another organism, and not in the table's order.

Genes (31): ANKK1 AUTS2 CAMK2A CHRNA3 CHRNA4 CHRNA7 COMT CTNNA2 DAO DBH DRD3 ERBB4 FMR1 GRID2 GRIK3 GRIN2A GRIN3A GRIN3B HTR2A KCNQ2 KPNA4 NCAM1 NOS1 NOS1AP NRG1 OXTR PRODH RELN SLC1A2 SLC6A3 TCF4
Column: Data_Sheet_1.docx-1-Gene_symbol_HGNC
Caption: P50, startle, polymorphism, gene and human, among others (for exact search phrases utilized, see **Supplementary Data 1**)  Click here for additional data file

Genes (12): ANKK1 CACNA1C CHRFAM7A COMT DISC1 ERBB4 FLRT2 GRID2 GRIK4 GRM3 SLC6A3 TCF4
Column: Data_Sheet_1.docx-2-Gene_symbol_HGNC
Caption: P50, startle, polymorphism, gene and human, among others (for exact search phrases utilized, see **Supplementary Data 1**)  Click here for additional data file

Paper: PMC7723973
